Paper: PMC6318883
Gene lists read by software from the paper's tables and supplementary files (Rummagene). Names were converted to human gene symbols, whatever the organism studied; row order is not kept.

Column: 13287_2018_Article_1105.nxml--Markers
Caption: In Table **2**  Comparison of the different immunophenotypic profile of MenSCsCD14CD34CD38CD45CD133STRO-1SSEA-4NanogCD9CD29CD73CD41aCD44CD90CD105OCT-4CXCR4CD166CD49fMHC IMHC II (HLA-DR)LINCD117 (c-kit)CD13CD54CD55CD31CD50CD106VimentinCD10CD271EpCAMCD49aSSEA-3TRA-1-60CD146CD40CD83CD86CD19Sox2c-myc
Genes (27): ALCAM ANPEP CD14 CD19 CD34 CD38 CD40 CD44 CD55 CD83 CD86 CD9 CXCR4 ICAM1 ICAM3 ITGA1 ITGA6 ITGB1 MCAM MME NGFR NT5E PECAM1 PROM1 PTPRC THY1 VCAM1
